Source: Rummagene, which extracts columns of genes from supplementary tables. Genes are given as human symbols even where the study used another organism, and not in the table's order.

Genes (124): ABCG1, ADAMTS1, ADAMTS5, ADARB1, AGPAT3, AIRE, APP, ATP5PF, ATP5PO, BACE2, BACH1, BRWD1, BTG3, C21orf58, C21orf91, C2CD2, CBR1, CBR3, CCT8, CFAP298, CFAP410, CHAF1B, COL18A1, COL6A1, COL6A2, CRYZL1, CSTB, CYYR1, DIP2A, DNAJC28, DONSON, DOP1B, DYRK1A, ERG, ETS2, EVA1C, GABPA, GART, GATD3, GET1, HEMK2, HLCS, HMGN1, HSPA13, ICOSLG, IFNAR1, IFNAR2, IFNGR2, IL10RB, ITGB2, ITSN1, KCNE1, KCNJ15, LOC102723475, LOC102724023, LOC102724594, LRRC3, LSS, LTN1, MAP3K7CL, MCM3AP, MIS18A, MORC3, MRPL39, MRPS6, MX1, MX2, NDUFV3, NRIP1, OLIG1, OLIG2, PAXBP1, PCBP3, PCNT, PDE9A, PDXK, PFKL, PIGP, PKNOX1, POFUT2, PRDM15, PRMT2, PSMG1, PTTG1IP, PWP2, RBM11, RCAN1, RIPK4, RRP1, RRP1B, RUNX1, RWDD2B, S100B, SAMSN1, SCAF4, SETD4, SIK1, SLC19A1, SLC37A1, SLC5A3, SLX9, SOD1, SON, SPATC1L, SUMO3, SYNJ1, TFF3, TIAM1, TMEM50B, TMPRSS3, TRAPPC10, TRPM2, TSPEAR, TTC3, U2AF1, UBASH3A, UBE2G2, URB1, USP16, USP25, VPS26C, WDR4, YBEY, ZBTB21
Column: 41467_2024_49781_MOESM4_ESM.xlsx-a_Chr21_expression_corrs-Unnamed_1; 41467_2024_49781_MOESM4_ESM.xlsx-a_Chr21_expression_corrs-Unnamed_3; 41467_2024_49781_MOESM5_ESM.xlsx-b_MS_chr21_expression_vs_D21-Unnamed_2

Genes (600): AATF, ABL1, ACTB, ACTL6A, ACTN4, AHR, AIP, AIRE, ALX4, ANKRD42, APBB1, APP, AR, ARID1A, ARID5A, ARNT, ARNT2, ARRB1, ASCC1, ASCL1, ATF2, ATF3, ATN1, ATOH1, BACH2, BARX2, BASP1, BATF, BCL11A, BCL11B, BCL3, BCL6, BCOR, BHLHE22, BHLHE40, BRCA1, BRD1, BRD4, BRD7, BTG2, BTRC, C1QBP, CARM1, CASZ1, CAVIN1, CBFA2T3, CBFB, CBX1, CBX3, CBX5, CCND1, CDC73, CDKN2A, CDX1, CDX2, CEBPA, CEBPB, CEBPD, CEBPE, CEBPG, CEBPZ, CHD4, CIITA, CITED2, CNOT7, COMMD3-BMI1, CREB1, CREBBP, CREG1, CREM, CTBP2, CTCF, CTNNB1, CUX1, CYLD, DACH1, DAPK3, DAXX, DDX17, DDX5, DEK, DLX1, DLX3, DMAP1, DMRT1, DNMT1, DNMT3A, DNMT3B, DRAP1, DUX4, E2F2, E2F3, E2F8, EBF1, EBF3, EBF4, ECSIT, EGFR, EGR1, EGR2, EGR3, EGR4, EHF, EHMT1, EHMT2, ELANE, ELF1, ELF4, ELK3, ELOA, EN1, EN2, ENO1, EOMES, EP300, EPAS1, ERG, ESR1, ESR2, ESRRA, ESRRB, ETS1, ETS2, ETV1, ETV3, ETV4, ETV5, ETV6, ETV7, EZH2, FANCD2, FEM1A, FEZF1, FHL2, FLI1, FOS, FOSB, FOSL1, FOSL2, FOXA1, FOXA2, FOXC2, FOXD1, FOXE1, FOXF1, FOXH1, FOXJ2, FOXL2, FOXM1, FOXN1, FOXO1, FOXO3, FOXO4, FOXP1, FOXP3, GABPB1, GATA1, GATA2, GATA3, GATA4, GATA5, GATA6, GATAD2B, GCM1, GFI1, GFI1B, GLI1, GLI2, GLIS1, GLIS2, GON4L, GPS2, GRHL2, GSE1, HAND1, HDAC1, HDAC11, HDAC2, HDAC3, HDAC4, HDAC6, HDGF, HES1, HES3, HES6, HESX1, HEY2, HIF1A, HIF3A, HIPK2, HIRA, HIVEP1, HLTF, HLX, HMG20A, HMGB1, HMGB2, HMGN1, HNF1B, HNF4A, HNRNPA1, HNRNPC, HNRNPD, HNRNPU, HOXA1, HOXA10, HOXA11, HOXA13, HOXA2, HOXA3, HOXA6, HOXB1, HOXB3, HOXB5, HOXB7, HOXB8, HOXB9, HOXD10, HOXD13, HOXD3, HTT, ID1, ID2, ID3, IFI16, IGF2BP1, IKZF1, IKZF3, ILF3, IRF1, IRF2, IRF2BP1, IRF2BP2, IRF3, IRF4, IRF5, IRF6, IRF7, IRF8, IRF9, IRX5, ISL1, JMJD1C, JUN, JUNB, JUND, KAT2A, KAT6A, KAT7, KCNIP3, KDM1A, KDM3A, KDM4A, KLF1, KLF11, KLF13, KLF15, KLF17, KLF2, KLF4, KLF5, KLF6, KLF7, KLF8, KMT2D, LBX1, LCOR, LDB1, LDB2, LEF1, LITAF, LMO2, LMO4, LMX1B, LONP1, LYL1, MAF, MAFA, MAFB, MAFF, MAFG, MAFK, MAML1, MAZ, MDM2, MDM4, MECOM, MED1, MED12, MED16, MEF2A, MEF2C, MEIS2, MEN1, MEOX1, MEOX2, MGA, MITF, MLXIPL, MRTFA, MRTFB, MSC, MSX2, MTA1, MTA2, MTA3, MTDH, MTF1, MXI1, MYB, MYBL2, MYC, MYCN, MYF5, MYF6, MYOD1, MYOG, N4BP2L2, NAB2, NANOG, NCOA1, NCOA2, NCOA3, NCOR1, NCOR2, NEUROG1, NEUROG2, NEUROG3, NFAT5, NFATC1, NFATC2, NFATC3, NFATC4, NFE2, NFIB, NFIC, NFIL3, NFIX, NFKB1, NFKB2, NFKBIA, NFKBIB, NFKBIE, NFKBIZ, NFYC, NKRF, NKX2-1, NKX2-2, NKX2-3, NKX3-1, NLRC5, NONO, NOP58, NOTCH1, NOTCH2, NOTCH3, NOTCH4, NPAT, NPM1, NR0B2, NR1H2, NR1H3, NR1H4, NR1I2, NR2F2, NR2F6, NR3C1, NR3C2, NR4A1, NR4A2, NR4A3, NR5A2, NRIP1, NRL, ONECUT2, PAF1, PARP1, PARP9, PAX2, PAX3, PAX5, PAX6, PAX7, PGR, PHB1, PHB2, PIAS3, PIAS4, PIN1, PITX2, PKM, PLAG1, PLAGL1, PML, POU2AF1, POU2F1, POU2F2, POU4F1, POU5F1, PPARA, PPARD, PPARG, PPARGC1A, PPARGC1B, PPRC1, PRDM1, PRDM16, PRDM4, PRKCB, PRKN, PRMT2, PRMT5, PSIP1, PSMD10, PTF1A, PYCARD, RAD21, RAI14, RARA, RARB, RARG, RB1, RBBP7, RBBP8, RBCK1, RBM14, RBPJ, RBPJL, RCOR1, REL, RELA, RELB, REST, RFX3, RNF4, ROCK2, RORA, RORC, RUNX1, RUNX2, RUNX3, RXRA, RXRB, RXRG, S100A9, SALL4, SATB1, SATB2, SETBP1, SF3B2, SIAH2, SIM1, SIRT1, SIRT6, SIX1, SIX3, SIX6, SKI, SMAD1, SMAD2, SMAD3, SMAD4, SMAD5, SMAD6, SMAD7, SMARCA2, SMARCA4, SMARCA5, SMARCB1, SMARCC1, SMARCC2, SMYD5, SNAI1, SNAI2, SNW1, SOX1, SOX10, SOX11, SOX14, SOX2, SOX4, SOX6, SOX9, SP1, SP100, SP2, SP3, SP4, SPDEF, SPI1, SRA1, SREBF1, SREBF2, SRF, SSBP2, SSRP1, STAT1, STAT2, STAT3, STAT4, STAT5A, STAT5B, STAT6, SUFU, SUPT16H, TAF1, TAF4, TAL1, TARDBP, TBL1XR1, TBP, TBX21, TCF21, TCF3, TCF4, TCF7L1, TCL1A, TCOF1, TEAD1, TEAD2, TEAD3, TEAD4, TEF, TET1, TET2, TET3, TFAP2A, TFAP2B, TFAP2C, TFAP4, TFE3, TFEC, TGFB1I1, THRA, THRB, TLE3, TLX1, TNFRSF13C, TOB1, TP53, TP63, TP73, TRIM14, TRIM21, TRIM24, TRIM28, TRIM33, TRIM37, TRIM38, TRIM8, TRPS1, TSC22D1, TSC22D3, TSHZ3, TWIST1, U2AF2, UBE3A, USF1, USF2, USP22, UXT, VAV1, VDR, VHL, VSX1, VSX2, WAS, WBP2, WDR5, WT1, WWC1, WWTR1, YAP1, YBX1, YBX3, YY1, ZBED2, ZBTB10, ZBTB16, ZBTB17, ZBTB18, ZEB1, ZEB2, ZFHX3, ZFP36, ZFP42, ZFPM1, ZIC1, ZIC2, ZMIZ1, ZMIZ2, ZNF148, ZNF217, ZNF395, ZNF423, ZNF451, ZNF507, ZNF710, ZNF750, ZSCAN20
Column: 41467_2024_49781_MOESM5_ESM.xlsx-e_IPA_upstream_regulators-Unnamed_1

Genes (30): CCL13, CCL17, CCL2, CRP, CXCL10, ICAM1, IFNB1, IFNG, IFNL1, IL10, IL13, IL15, IL17A, IL17B, IL17C, IL17D, IL2, IL22, IL27, IL3, IL31, IL4, IL5, IL6, IL7, IL9, LTA, TNF, TSLP, VEGFD
Column: 41467_2024_49781_MOESM7_ESM.xlsx-a_MSD_lm_results-Unnamed_1

Genes (29): CCL13, CCL17, CCL2, CCL20, CRP, CXCL10, IFNL1, IL10, IL13, IL15, IL17B, IL17C, IL17D, IL1RN, IL2, IL22, IL27, IL3, IL31, IL4, IL5, IL6, IL7, IL9, PIGF, TNF, TSLP, VEGFA, VEGFD
Column: 41467_2024_49781_MOESM10_ESM.xlsx-a_Cytokine_longit_corrs-Unnamed_1

Paper: PMC11213896
